Paper: PMC7475656
Source: Rummagene, which extracts columns of genes from supplementary tables. Genes are given as human symbols even where the study used another organism, and not in the table's order.

Column: tau-09-04-1572.nxml--ID
Caption: and P<0.05 as the screening criteria, 67 dysregulated proteins were identified between two groups (**Table 2**)  List of dysregulated proteins in urinary exosomes between kidney stone patients and health controlsIGHMS100A8S100A12PIGRIGHG3IGKCA1AG1S100A9IC1CERUAPOA2CD44IGJH4RET5CRUM2ANXA1IGHA1LG3BPPIPNATSN1AKA12ANXA2CD63KIF12NHRF2LDHBS22A8CHM2AGSTA1GTR5VAT1ALDOBITAVGDIAF151ACMBLPTN23ELOCBHMT1VATG1XPP2SC5A2SAM50SMIM1CRUM3AQP1ACY3DPEP1DCXRACY1C2D1AZDHC1LEG1NDRG1STAM2EFNB1BDH2GGHGSTA2CUTAB2MGGLYCGALMTRFMTBB5GNAI3
Genes (7): C2, C3, C4A, C5, C6, PSMD1, RPS5

Column: tau-09-04-1572.nxml--Abbreviation
Genes (36): ACY1, ACY3, ALDOB, ANXA1, ANXA2, APOA2, AQP1, BDH2, BHMT, C6orf58, CD44, CD63, CMBL, CUTA, DCXR, DPEP1, EFNB1, ELOC, GALM, GGH, GNAI3, GSTA1, GSTA2, JCHAIN, KIF12, LDHB, NDRG1, ORM1, PIGR, S100A12, S100A8, S100A9, SAMM50, SMIM1, STAM2, VAT1
